Paper: PMC7096751
Source: Rummagene, which extracts columns of genes from supplementary tables. Genes are given as human symbols even where the study used another organism, and not in the table's order.

Column: mmc1.xlsx-Table_S1-Unnamed_11
Caption: Table S1Overview of Evolutionarily Conserved Aging-Related Transcription Factors Studied in RNAi Lifespan Assays
Genes (14): FOXO1 PRDM1 MAX HLF FOXA1 NHLH1 NFE2L1 E2F4 ATOH1 GRHL1 TFAP4 MXI1 NR1H2 NKX2-2
